Paper: PMC4163508
Source: Rummagene, which extracts columns of genes from supplementary tables. Genes are given as human symbols even where the study used another organism, and not in the table's order.

Column: v1.xml-Table_1-Gene_name
Genes (6): RSKR, MAFA, TAF4, STK38, SKI, CSF2RA
